Source: Rummagene, which extracts columns of genes from supplementary tables. Genes are given as human symbols even where the study used another organism, and not in the table's order.

Genes (5): C3 C5 CFB CFH CFI
Column: v1.xml-Table_3-Unnamed_0; v1.xml-Table_5-Unnamed_0

Paper: PMC2826794
